Paper: PMC10064505
Source: Rummagene, which extracts columns of genes from supplementary tables. Genes are given as human symbols even where the study used another organism, and not in the table's order.

Column: 12957_2023_Article_2976.nxml--Gene
Caption: tissue was obtained through the FoundationOne CDx 324-genes panel. Among the alterations retrieved (Table **1**)  Next generation sequencing (NGS) performed on tumor tissue collected from primary tumor biopsy at the initial diagnosis of ampullary adenocarcinoma. The NGS analysis was performed by FoundationOne CDx within the GO40782 clinical trial. Variant allele frequency (VAF) data were made available only for BRCA2 and FANCA genes upon clinical specific request to guide germline assessment in the context of patient’s genetic counselingGenomic alterations identifiedBRCA2FANCATP53APCNOTCH1Variant of unknown significance identifiedTNFAIP3DOT1LPIK3R1ERCC4DDR1KDM5AARIDH2Advanced genomic analysisTMBMicrosatellite status
Genes (13): APC, AR, BRCA2, DDR1, DOT1L, ERCC4, FANCA, IDH2, KDM5A, NOTCH1, PIK3R1, TNFAIP3, TP53
